Gene lists read by software from the paper's tables and supplementary files (Rummagene). Names were converted to human gene symbols, whatever the organism studied; row order is not kept.

Genes (598): ABCB1 ABCC2 ABCC4 ABCC6 ABL1 ABL2 ABRAXAS1 ACTA2 ACVR1 ACVR1B ADGRA2 AGO2 AKT1 AKT2 AKT3 ALK ALOX12B AMER1 ANKRD11 APC AR ARAF ARFRP1 ARID1A ARID1B ARID2 ARID5B ASXL1 ASXL2 ATM ATR ATRX AURKA AURKB AXIN1 AXIN2 AXL B2M BABAM1 BAP1 BARD1 BBC3 BCL10 BCL2 BCL2L1 BCL2L11 BCL2L2 BCL6 BCOR BCORL1 BCR BIRC3 BLM BMPR1A BRAF BRCA1 BRCA2 BRD4 BRIP1 BTG1 BTG2 BTK C8orf34 CALR CARD11 CARM1 CASP8 CBFB CBL CBR3 CCN6 CCND1 CCND2 CCND3 CCNE1 CCNQ CD22 CD274 CD276 CD70 CD74 CD79A CD79B CDA CDC42 CDC73 CDH1 CDK12 CDK4 CDK6 CDK8 CDKN1A CDKN1B CDKN2A CDKN2B CDKN2C CEBPA CENPA CHD2 CHD4 CHEK1 CHEK2 CIC COP1 CREBBP CRKL CRLF2 CSDE1 CSF1R CSF3R CTCF CTLA4 CTNNA1 CTNNB1 CUL3 CUL4A CXCR4 CYLD CYP17A1 CYP19A1 CYP1B1 CYP2B6 CYP2C9 CYP2D6 CYP4B1 CYSLTR2 DAXX DCUN1D1 DDR1 DDR2 DHFR DICER1 DIS3 DNAJB1 DNMT1 DNMT3A DNMT3B DOT1L DPYD DROSHA DUSP4 DYNC2H1 E2F3 EED EGFL7 EGFR EIF1AX EIF4A2 EIF4E ELF3 ELOC EMSY EP300 EPAS1 EPCAM EPHA3 EPHA5 EPHA7 EPHB1 EPHB4 EPHX1 ERBB2 ERBB3 ERBB4 ERCC1 ERCC2 ERCC3 ERCC4 ERCC5 ERF ERG ERRFI1 ESR1 ETV1 ETV4 ETV5 ETV6 EWSR1 EZH1 EZH2 EZR FANCA FANCC FANCD2 FANCE FANCF FANCG FANCL FAS FAT1 FAT4 FBXW7 FGF10 FGF12 FGF14 FGF19 FGF23 FGF3 FGF4 FGF6 FGFR1 FGFR2 FGFR3 FGFR4 FH FLCN FLT1 FLT3 FLT4 FOXA1 FOXL2 FOXO1 FOXP1 FRS2 FUBP1 FYN GABRA6 GATA1 GATA2 GATA3 GATA4 GATA6 GGH GID4 GLI1 GNA11 GNA13 GNAQ GNAS GPS2 GREM1 GRIN2A GRM3 GSK3B GSTP1 H1-2 H2BC5 H3-3A H3-3B H3-4 H3-5 H3C1 H3C10 H3C11 H3C12 H3C13 H3C14 H3C2 H3C3 H3C4 H3C6 H3C7 H3C8 HAS3 HDAC1 HGF HLA-A HLA-B HNF1A HOXB13 HRAS HSD3B1 HSP90AA1 ICOSLG ID3 IDH1 IDH2 IFNGR1 IGF1 IGF1R IGF2 IKBKE IKZF1 IL10 IL7R INHA INHBA INPP4A INPP4B INPPL1 INSR IRF2 IRF4 IRS1 IRS2 JAK1 JAK2 JAK3 JUN KAT6A KDM5A KDM5C KDM6A KDR KEAP1 KEL KIT KLF4 KLHL6 KMT2A KMT2B KMT2C KMT2D KMT5A KNSTRN KRAS LATS1 LATS2 LMO1 LRP1B LTK LYN LZTR1 MAF MAGI2 MALT1 MAP2K1 MAP2K2 MAP2K4 MAP3K1 MAP3K13 MAP3K14 MAPK1 MAPK3 MAPKAP1 MAX MCL1 MDC1 MDM2 MDM4 MED12 MEF2B MEN1 MERTK MET MGA MITF MKNK1 MLH1 MPL MRE11 MSH2 MSH3 MSH6 MSI1 MSI2 MST1 MST1R MTAP MTHFR MTOR MTR MTRR MUTYH MYB MYC MYCL MYCN MYD88 MYOD1 NAT2 NBN NCOA3 NCOR1 NEGR1 NF1 NF2 NFE2L2 NFKBIA NKX2-1 NKX3-1 NOTCH1 NOTCH2 NOTCH3 NOTCH4 NPM1 NQO1 NRAS NRG1 NSD1 NSD2 NSD3 NT5C2 NTHL1 NTRK1 NTRK2 NTRK3 NUDT15 NUF2 NUP93 NUTM1 P2RY8 PAK1 PAK3 PAK5 PALB2 PARP1 PARP2 PARP3 PAX5 PBRM1 PDCD1 PDCD1LG2 PDGFRA PDGFRB PDK1 PDPK1 PGR PHOX2B PIK3C2B PIK3C2G PIK3C3 PIK3CA PIK3CB PIK3CD PIK3CG PIK3R1 PIK3R2 PIK3R3 PIM1 PLCG2 PLK2 PMAIP1 PMS1 PMS2 PNRC1 POLD1 POLE PPARG PPM1D PPP2R1A PPP2R2A PPP4R2 PPP6C PRDM1 PRDM14 PREX2 PRKAR1A PRKCI PRKD1 PRKDC PRKN PRSS8 PTCH1 PTEN PTP4A1 PTPN11 PTPRD PTPRO PTPRS PTPRT QKI RAB35 RAC1 RAC2 RAD21 RAD50 RAD51 RAD51B RAD51C RAD51D RAD52 RAD54L RAF1 RANBP2 RARA RASA1 RB1 RBM10 RECQL RECQL4 REL RET RHEB RHOA RICTOR RIT1 RNF43 ROS1 RPS6KA4 RPS6KB2 RPTOR RRAGC RRAS RRAS2 RRM1 RSPO2 RTEL1 RUNX1 RUNX1T1 RXRA RYBP SDC4 SDHA SDHAF2 SDHB SDHC SDHD SEMA3C SESN1 SESN2 SESN3 SETD2 SF3B1 SGK1 SH2B3 SH2D1A SHOC2 SHQ1 SLC22A16 SLC34A2 SLIT2 SLX4 SMAD2 SMAD3 SMAD4 SMARCA4 SMARCB1 SMARCD1 SMO SMYD3 SNCAIP SOCS1 SOD2 SOS1 SOX10 SOX17 SOX2 SOX9 SPEN SPOP SPRED1 SPTA1 SRC SRSF2 STAG2 STAT3 STAT4 STAT5A STAT5B STK11 STK40 SUFU SUZ12 SYK TAF1 TAP1 TAP2 TBX3 TCF3 TCF7L2 TEK TENT5C TERT TET1 TET2 TGFBR1 TGFBR2 TIPARP TMEM127 TMPRSS2 TNFAIP3 TNFRSF14 TOP1 TOP2A TP53 TP53BP1 TP63 TPMT TRAF2 TRAF7 TSC1 TSC2 TSHR TYMS TYRO3 U2AF1 UGT1A1 UGT1A9 UMPS UPF1 VEGFA VHL VTCN1 WHR1 WT1 WWTR1 XIAP XPC XPO1 XRCC1 XRCC2 YAP1 YES1 ZBTB2 ZFHX3 ZNF217 ZNF703
Column: Table_1.xlsx-Table_S2-Table_S2_The_599-gene_panel_list
Caption: tumor differentiation, tumor stage, first-line therapy, and follow-up duration, were accessible and recorded ( **Additional file 2: Table S1**)  Click here for additional data file

Genes (27): ACVR1B ALK AMER1 APC ATM BRAF CREBBP CTNNB1 ERBB2 ERBB4 FAT1 FBXW7 FGFR2 IRS1 KRAS MGA MYC NOTCH2 NOTCH3 NTRK3 PIK3CA ROS1 SMAD4 TCF7L2 TGFBR2 TP53 TSC2
Column: Table_1.xlsx-Table_S4-Table_S4_Co-occurrence_and_mutually_exclusive_pairwise_in_the_FPHYP_cohort
Caption: tumor differentiation, tumor stage, first-line therapy, and follow-up duration, were accessible and recorded ( **Additional file 2: Table S1**)  Click here for additional data file

Genes (25): ACVR1B ALK APC ATM AXIN2 BRAF CREBBP CTNNB1 E2F3 ERBB2 ERBB4 FAT1 FBXW7 IRS1 KRAS MGA NOTCH2 NOTCH3 NTRK3 PIK3CA RNF43 ROS1 SMAD4 TP53 TSC2
Column: Table_1.xlsx-Table_S4-Unnamed_1
Caption: tumor differentiation, tumor stage, first-line therapy, and follow-up duration, were accessible and recorded ( **Additional file 2: Table S1**)  Click here for additional data file

Genes (12): ADGRA2 ARID1B BRAF H3-4 KEL MSH6 NOTCH2 PALB2 POLE SMARCA4 SYK TOP2A
Column: Table_1.xlsx-Table_S7-Unnamed_7
Caption: tumor differentiation, tumor stage, first-line therapy, and follow-up duration, were accessible and recorded ( **Additional file 2: Table S1**)  Click here for additional data file

Genes (8): ABCC2 BRCA2 MRE11 NOTCH3 PMS2 PRKN STIL UGT1A1
Column: fonc-13-1285508.nxml--Hugo_Symbol
Caption: mutations were found, of which nine were identified as pathogenic or likely pathogenic ( **Table 2**)  The germline pathogenic/likely pathogenic alterations in the FPHYP cohortNOTCH3PRKNPMS2ABCC2MRE11UGT1A1BRCA2STIL

Paper: PMC10680082
